Paper: PMC10088923
Source: Rummagene, which extracts columns of genes from supplementary tables. Genes are given as human symbols even where the study used another organism, and not in the table's order.

Column: KHVI_19_2189598.nxml--Gene_symbol
Caption: the highest upregulated level after one dose, and MMP8 had the highest downregulated level (**Table 2**)  Top 10 up-regulated and down-regulated differential genes of 1 doseMMP8NLRP5FA2HKRT80SLC13A1POTEHDDNSPAG11BPAXBP1NXPH2PTPN21AQP4NR4A3KIAA1217TEKAREGLAMP5NRKCXCL1LOC709809
Genes (19): AQP4, AREG, CXCL1, DDN, FA2H, KIAA1217, KRT80, LAMP5, MMP8, NLRP5, NR4A3, NRK, NXPH2, PAXBP1, POTEH, PTPN21, SLC13A1, SPAG11B, TEK
